Paper: PMC3142252
Source: Rummagene, which extracts columns of genes from supplementary tables. Genes are given as human symbols even where the study used another organism, and not in the table's order.

Column: 1745-6150-6-30.nxml--HGNC_symbol
Caption: of an annotated TSS (18 genes) or because of the short length of contigs (13**6**)  Nine genes highlighted as XLMR candidates by both the annotation and sequence motif methodFAM156AFAM156BUXTTBL1XMAGED4MAGED4BZC4H2APLNRAP2C
Genes (9): FAM156A, RAP2C, APLN, FAM156B, MAGED4B, ZC4H2, MAGED4, UXT, TBL1X
